Paper: PMC6173460
Source: Rummagene, which extracts columns of genes from supplementary tables. Genes are given as human symbols even where the study used another organism, and not in the table's order.

Column: oncotarget-09-33853.nxml--Gene
Caption: CM and NM for 5 days were treated in the absence or presence of JQ**1**  List of human primer sequences used in qRT-PCRForward (5′-3′)TUJ1NestinPAX6BRD4c-MYCp53p21PUMANOXABAXGAPDHβ-ACTIN
Genes (7): BAX BBC3 BRD4 GAPDH PAX6 PMAIP1 TCEAL1
